Source: Rummagene, which extracts columns of genes from supplementary tables. Genes are given as human symbols even where the study used another organism, and not in the table's order.

Genes (18): ADNP, ATP5PF, CALM2, CD151, CMC1, FTH1, HM13, JCAD, MYH7, MYL1, MYL4, PPP1R14A, PTMA, RTRAF, S100A6, S100A9, TNNC1, UCP1
Column: pone.0357889.s005.xlsx-S1-Human_Orthologs

Genes (8): ATP5PF, CALM2, MYH7, MYL1, PTMA, S100A6, S100A9, TNNC1
Column: pone.0357889.s005.xlsx-S2-Seed_Proteins

Genes (196): ACTA1, ACTA2, ACTC1, ACTG1, ACTN1, ACTN2, ACTR2, ACTR3, AGER, AKAP5, ARF1, ARHGAP12, ARPC1B, ARPC2, ARPC3, ARPC4, ATP2B4, ATP5F1A, ATP5F1B, ATP5F1C, ATP5F1D, ATP5F1E, ATP5IF1, ATP5MC1, ATP5MC2, ATP5MC3, ATP5ME, ATP5MF, ATP5MG, ATP5MJ, ATP5MK, ATP5PB, ATP5PD, ATP5PF, ATP5PO, BRCA1, CACNA1A, CACNA1B, CACNA1C, CACNA1E, CACNA1S, CACNA2D1, CACNB1, CACNB3, CACNG1, CALM1, CALM2, CALM3, CAMK1, CAMK2A, CAMK2B, CAMK2D, CAMKK1, CAP1, CAPZA1, CAPZB, CFL1, CFL2, CHP1, CHP2, CNGA1, CNGB1, COBL, CTNNA1, CUL3, DAPK1, DAPK2, DCC, DLG4, DLGAP1, DMAC2L, DRC9, DYNLL1, EEF2K, EIF2S1, EP300, ESR1, FBXL17, FGF12, FKBP1B, FLNA, FMNL3, GC, GRIA1, GRIN1, GRIN2A, GRIN2B, GRIN2D, GRK5, GSN, IQSEC1, ITPKA, KCNE3, KCNN2, KCNN4, KCNQ1, KCNQ2, KCNQ3, KCNQ4, KEAP1, KIF13B, LCP1, LLGL1, LLGL2, LMOD1, LRRC7, MAP1A, MAPRE1, MARCKS, MRTFA, MRTFB, MT-ATP6, MT-ATP8, MT-CO3, MTSS1, MYBPC3, MYH6, MYH7, MYL1, MYL2, MYL3, MYLK, MYO10, MYO1C, NAA80, NALCN, NALF1, NCOA1, NCOA2, NCOA3, NFATC1, NFE2L2, NOS1, NOS2, NOS3, NOX5, ORAI1, PFN1, PHACTR1, PLS3, PPIA, PPP1CA, PPP1R15A, PPP3CA, PPP3R1, PTMA, RCAN1, RIMS2, RYR1, RYR2, RYR3, S100A13, S100A6, S100A8, S100A9, S100B, S100P, SCN1B, SCN2A, SCN2B, SCN4A, SCN5A, SELL, SETD3, SFN, SLC26A3, SLC9A1, SNCA, SNTA1, SPTAN1, SQSTM1, STAC2, STIM1, TIAM1, TMOD1, TNNC1, TNNC2, TNNI2, TNNI3, TNNT2, TPM1, TPM3, TRPV1, TRPV6, TWF1, UNC13A, UNC79, UNC80, UTRN, VASP, VCL, WAS, WASF2, WASL, WIPF1, YWHAB
Column: pone.0357889.s005.xlsx-S2-Nodes

Genes (28): ATP5F1A, ATP5F1B, ATP5F1C, ATP5F1D, ATP5F1E, ATP5IF1, ATP5MC1, ATP5MC2, ATP5MC3, ATP5ME, ATP5MF, ATP5MG, ATP5MJ, ATP5MK, ATP5PB, ATP5PD, ATP5PF, ATP5PO, CUL3, DMAC2L, FBXL17, KEAP1, MT-ATP6, MT-ATP8, MT-CO3, NFE2L2, PTMA, SQSTM1
Column: pone.0357889.s005.xlsx-S3-Protein

Paper: PMC13577336
